Paper: PMC10879431
Source: Rummagene, which extracts columns of genes from supplementary tables. Genes are given as human symbols even where the study used another organism, and not in the table's order.

Column: fonc-14-1329133.nxml-Table_1-Gene
Genes (10): ARID1A PIK3CA CCNE1 AKT1 TP53 PTEN KRAS PPP2R1A CTNNB1 FGFR2

Column: fonc-14-1329133.nxml-Table_2-Gene
Genes (5): PTEN RUNX3 ERVW-1 MLH1 RASSF2
